Gene lists read by software from the paper's tables and supplementary files (Rummagene). Names were converted to human gene symbols, whatever the organism studied; row order is not kept.

Genes (11): BMI1, CHD1, DNMT1, DNMT3B, EHMT2, EZH2, KDM1A, MBD2, MTA1, MTA3, PRMT7
Column: v1.xml-Table_1-Chromatin_regulator

Paper: PMC4704998
